Paper: PMC11568879
Gene lists read by software from the paper's tables and supplementary files (Rummagene). Names were converted to human gene symbols, whatever the organism studied; row order is not kept.

Column: supplementary_tables_bbae586.pdf-20-CD34
Genes (6): PRSS57, SPINK2, SOX4, LST1, FCER1A, CYTL1

Column: supplementary_tables_bbae586.pdf-20-CD4_T_Helper2
Genes (9): RPS3, EEF1A1, TPT1, RPL3, EIF1, RPL7, RPLP2, RPS27, B2M

Column: supplementary_tables_bbae586.pdf-20-CD4_CD25_T_Reg
Genes (7): DUSP19, EIF1, RPL7, RPLP2, B2M, H3-3B, EEF1A1

Column: supplementary_tables_bbae586.pdf-20-CD4_CD45RA_CD25-_Naive_T
Genes (7): TPT1, EEF1A1, RPS3A, RPL7, RPL34, RPS27, RPLP2

Column: supplementary_tables_bbae586.pdf-20-CD4_CD45RO_Memory
Genes (8): RPLP2, RPL37, RPL41, RPS28, RPL37A, RPS27, RPS29, TPT1

Column: supplementary_tables_bbae586.pdf-20-CD8_Cytotoxic_T
Genes (6): CD8B, EIF1, RPS28, RPLP2, RPL36A, RPS29

Column: supplementary_tables_bbae586.pdf-20-CD8_CD45RA_Naive_Cytotoxic
Genes (6): RPLP2, CD8B, RPL7, TPT1, EEF1A1, RPS23

Column: supplementary_tables_bbae586.pdf-21-CD34
Genes (10): GP9, CLU, NFE2, PTCRA, PPBP, NRGN, CAVIN2, ACRBP, PLEK, TREML1

Column: supplementary_tables_bbae586.pdf-21-CD4_T_Helper2
Genes (8): LYZ, ITGA2B, GNLY, NKG7, GZMB, CST3, AIF1, S100A8

Column: supplementary_tables_bbae586.pdf-21-CD4_CD45RA_CD25-_Naive_T
Genes (8): LIMS1, STMN1, IER2, TUBA4A, CST3, IGLL5, AIF1, ITGA2B

Column: supplementary_tables_bbae586.pdf-21-CD4_CD45RO_Memory
Genes (7): HOPX, LGALS3, ITGA2B, GNLY, TNFRSF18, KLRB1, LIMS1

Column: supplementary_tables_bbae586.pdf-21-CD8_CD45RA_Naive_Cytotoxic
Genes (6): STMN1, IER2, S100B, TUBA4A, CD8B2, AIF1

Column: supplementary_tables_bbae586.pdf-22-acinar
Genes (8): CPA4, PNLIPRP2, CELA2B, AADAC, SLC7A11, AMY2A, FAM13A, ATP4A

Column: supplementary_tables_bbae586.pdf-22-activated_stellate
Genes (8): SPON1, HS3ST3A1, PTGDS, SERPINF1, OLFML2B, KCNG1, COL15A1, LAMP5

Column: supplementary_tables_bbae586.pdf-22-delta
Genes (6): SLC4A4, DPYSL3, SLC38A1, PON3, CBLN4, RGS2

Column: supplementary_tables_bbae586.pdf-22-ductal
Genes (8): FAM13A, CP, CA9, OLFM4, SLC4A4, SLC34A2, CFH, TINAGL1

Column: supplementary_tables_bbae586.pdf-22-epsilon
Genes (6): PDE2A, NSG2, PPP2R2B, AK5, MDFIC, FRZB

Column: supplementary_tables_bbae586.pdf-22-gamma
Genes (7): TNFRSF11B, KCNG1, FGB, DPYSL3, SERTM1, SUCNR1, ARX

Column: supplementary_tables_bbae586.pdf-22-quiescent_stellate
Genes (9): CSPG4, COL15A1, ESAM, SMIM3, IL24, SLIT3, FABP4, OLFML2A, CCDC3

Column: supplementary_tables_bbae586.pdf-23-beta
Genes (6): DGKG, ALDH1L2, RIMS3, HAPLN4, NTRK2, NELL1

Column: supplementary_tables_bbae586.pdf-23-delta
Genes (7): LY6H, SLITRK6, SYT1, HHEX, ACHE, TSPAN8, BMP3

Column: supplementary_tables_bbae586.pdf-23-gamma
Genes (9): S100A16, ROR2, PTCHD1, TSPAN8, FOLR1, RBP4, NR1D1, GC, ACE2

Column: supplementary_tables_bbae586.pdf-23-immune_other
Genes (10): PDCD1, TNFRSF9, DOCK2, PREX1, IRF8, SLC7A11, RAMP3, PLA2G7, BASP1, SERPINB9

Column: supplementary_tables_bbae586.pdf-23-quiescent_stellate
Genes (8): COX4I2, CSPG4, LHFPL6, ABCC9, EDNRB, TNFRSF9, HIGD1A, RARRES2

Column: supplementary_tables_bbae586.pdf-23-schwann
Genes (8): TGFB2, IGSF11, LHFPL6, COL8A1, TNC, COL1A1, PDPN, DCLK1

Column: supplementary_tables_bbae586.pdf-24-MHC_class_II
Genes (6): DNAJC5B, GIMAP1, DOK2, P2RY10, HTRA4, ATP6V0D2

Column: supplementary_tables_bbae586.pdf-24-PSC
Genes (6): LRFN5, LAMA1, FRZB, SGCA, EBF1, KCNG1

Column: supplementary_tables_bbae586.pdf-24-acinar
Genes (6): CLPSL1, ANKRD22, TRHDE, MYH7, AMIGO2, KLK11

Column: supplementary_tables_bbae586.pdf-24-delta
Genes (7): LAMA1, PDE2A, LRFN5, AMIGO2, CNGA3, F5, TGFBR3

Column: supplementary_tables_bbae586.pdf-24-ductal
Genes (8): FGD3, SEMA4A, NR1H4, C9orf152, TFCP2L1, LEFTY1, PLEKHS1, NAALADL2

Column: supplementary_tables_bbae586.pdf-24-endothelial
Genes (6): CYYR1, ADAMTS5, P2RY6, MYCT1, STARD8, PDE2A

Column: supplementary_tables_bbae586.pdf-24-gamma
Genes (7): KCNG1, CDH17, PIK3C2G, PCDH10, PHGR1, SERTM1, EPHA5

Column: supplementary_tables_bbae586.pdf-24-mast
Genes (7): DOK2, LCP2, RUNX3, PTPRC, ST8SIA6, SAMSN1, BIN2

Column: supplementary_tables_bbae586.pdf-25-alpha
Genes (9): CDO1, MMP16, SYNDIG1, ADCY2, PYROXD2, GJA3, CORO2B, CRYM, ABCG2

Column: supplementary_tables_bbae586.pdf-25-beta
Genes (7): TNFRSF11A, CYYR1, SLC27A6, RXRG, HHATL, VAT1L, ASB9

Column: supplementary_tables_bbae586.pdf-25-delta
Genes (6): AMIGO2, FHOD3, NTNG1, CBLN4, VAT1L, RXRG

Column: supplementary_tables_bbae586.pdf-25-duct
Genes (8): NCF2, FJX1, DOCK8, CHST15, AMIGO2, IL1RN, UNC13D, FGA

Column: supplementary_tables_bbae586.pdf-25-epsilon
Genes (7): SERTAD1, DOCK8, EBF1, PTGFR, UGT2B4, BHMT2, CDHR5

Column: supplementary_tables_bbae586.pdf-25-pp
Genes (6): DPYSL3, NPFFR2, MDFIC, TMEM47, SMAD9, TNFRSF11A

Column: supplementary_tables_bbae586.pdf-26-Central_venous_LSECs
Genes (7): PCDH12, FCGR2B, EFNB1, COL4A2, FCN2, OIT3, PHACTR2

Column: supplementary_tables_bbae586.pdf-26-Hepatic_Stellate_Cells
Genes (6): DPT, CAVIN3, OGN, PDLIM7, THY1, ID4

Column: supplementary_tables_bbae586.pdf-26-Hepatocyte_5
Genes (7): GATD3, STXBP6, CXCL13, SCD5, FADS1, FADS2, SAA2-SAA4

Column: supplementary_tables_bbae586.pdf-27-Periportal_LSECs
Genes (7): BMX, CD24, COL8A1, CPE, CDH11, TCF4, GJA5

Column: supplementary_tables_bbae586.pdf-27-Portal_endothelial_Cells
Genes (7): PTGDS, LYPD2, CPE, COL8A1, FCGR2B, PLAC9, RAB3C

Column: supplementary_tables_bbae586.pdf-27-alpha-beta_T_Cells
Genes (6): GZMK, SPOCK2, INPP4B, CD27, IL7R, CD63

Column: supplementary_tables_bbae586.pdf-28-alpha
Genes (6): PTGER4, C1orf21, PTPRZ1, EPHA4, POU6F2, VSTM2L

Column: supplementary_tables_bbae586.pdf-28-beta
Genes (8): TFCP2L1, DACH2, UNC5D, TCAF2, SIX3, IGF2, SIX2, GCGR

Column: supplementary_tables_bbae586.pdf-28-delta
Genes (8): SLC38A1, HHEX, F5, LRFN5, ST6GAL1, GHSR, HAP1, DPYSL3

Column: supplementary_tables_bbae586.pdf-28-gamma
Genes (9): DPYSL3, CDH17, CHN2, PCDH10, PTGFR, SPOCK1, SLITRK6, TNFRSF11B, CALB1

Column: supplementary_tables_bbae586.pdf-29-Fraction_A_pre-pro_B_cell
Genes (47): RUNX2, CYTL1, EMCN, MYCT1, SMOC2, CD7, VPREB3, ADGRL4, TIE1, MCM2, S100A9, FLT1, RRM1, FAM110D, ANGPTL1, PTPRB, VPREB1, LY86, CDH5, IL1B, LRRN4CL, RASIP1, CLSPN, FLT3, FGL2, CD19, CD83, CCL11, BPIFA1, BLK, FCRLA, MYL4, COL5A3, TPX2, MKI67, S100A8, UHRF1, DPEP1, LILRB4, FCMR, CSF2RB, COX6A2, IGLL1, BIRC5, PODXL, C1QA, PLEK

Column: supplementary_tables_bbae586.pdf-29-Langerhans_cell
Genes (49): TNIP3, SKAP1, S100A9, CLEC4G, CD86, EHD3, TRDN, TBC1D4, DNTT, KDR, MYOZ2, LTC4S, FAM167B, MRC1, SRL, LDB3, ACKR5, CKM, RGS1, NR2F6, CLEC4D, SH2D1A, CCL17, ADGRL4, CCR9, TNNI3, CD8A, PGAM2, CD300LD, HFE, FLT1, MYH6, S100A8, CSF2RB, CCL22, CSF3R, ACE, ENDOU, CD300E, CD8B, IL1B, LILRB4, SMPX, DNASE1L3, HDC, BCL11B, CD3E, STAB2, ITGAL

Column: supplementary_tables_bbae586.pdf-29-T_cell
Genes (45): ITGB7, CD3G, MLF1, CLDN3, IL7R, LY6G6C, GATA3, KRT13, SNTN, CYP4B1, SH2D1A, CITED1, SATB1, TGM3, ALDH1A3, DSC2, DRC12, LY86, RHOV, LRRC10B, RIIAD1, AQP5, PRLR, MPEG1, FCGBP, HDC, TSPAN1, SKAP1, KRT32, CD74, CTSW, BPIFA1, DYNLRB2, CLDN7, WNT5B, LYPD2, RSPH1, CST6, SCGB3A2, TG, BASP1, RBP2, CCR2, LILRB4, RGS10

Column: supplementary_tables_bbae586.pdf-29-alveolar_macrophage
Genes (43): HEMGN, TFDP2, CALCRL, UBE2L6, HPGD, EMCN, SLC43A1, LTC4S, TRIM10, FCGR1A, FAM167B, FLT1, ACVRL1, SOWAHA, CDH5, KDR, BCL2L1, MYCT1, SOX18, CLEC1A, LILRB4, RHAG, NXPE2, CLEC6A, CTSE, NR1D1, TMEM100, PLSCR2, TSPAN33, NR2F6, SLC25A37, F7, MPEG1, RHD, ADGRL4, FABP1, ERMAP, ABCG1, PLPP1, CLDN5, ISCA1, MRC1, PODXL

Column: supplementary_tables_bbae586.pdf-29-basal_cell
Genes (35): MRC1, CCR2, LAIR1, CCR9, CSF1, C1QC, SCN7A, C1QA, CLEC10A, PMAIP1, CDA, AIF1, PPFIA4, C1QB, CNN1, HTRA3, GJB4, MEOX1, ACTG2, FERMT1, SFTPC, HAND2, LAG3, CD7, MPEG1, COL15A1, FLT3, COX6A2, TBX20, FST, CLCA2, ACTA2, GATA4, TCF21, CFH

Column: supplementary_tables_bbae586.pdf-29-basal_cell_of_epidermis
Genes (48): LAMB3, GSR, INMT, FHL1, HDC, MXD1, APOA2, ITGAM, KCNJ1, THEM5, G0S2, PVALB, MT4, ITGB4, FCER1A, AHSG, NR2F2, PYGL, CLDN8, HMCN1, FABP1, SYTL3, MEOX2, S100G, VTN, PDGFRA, DEFB1, MMP9, SLC12A3, CALB1, HHIP, GLRX, DPEP1, SOD3, GATA2, KL, APOC3, TTR, CSF2RB, WNT10A, LCP1, KRT13, CPNE3, MOXD1, CALML3, PGAM2, ALDOB, KRT24

Column: supplementary_tables_bbae586.pdf-29-basophil
Genes (41): ELANE, ASF1B, CDH15, RERGL, NUSAP1, RRM2, CCL5, NKG7, FCER1A, NCR1, MKI67, BIRC5, CHRDL2, MYOD1, MNS1, ATP1B2, TOP2A, DES, MYF5, RGS5, MYH11, SPC25, NOTCH3, FGFR1, KLRD1, HDC, PLN, ASB5, CCR2, PCP4L1, GZMA, NRIP2, CSRP3, ERFE, KLRK1, MS4A3, PRC1, GATA2, RGS1, JSRP1, CHODL

Column: supplementary_tables_bbae586.pdf-29-Unnamed_1
Genes (9): PLA2G1B, LAMP3, SFTPB, NPW, ABCA3, SFTA2, PPP1R14C, LGI3, SFTPA1

Column: supplementary_tables_bbae586.pdf-31-Gene
Genes (26): PABPC3, TOP2A, RPL13A, HSPB1, TACSTD2, CYP1B1, RPS27, RPL37, ALDH3A1, CENPF, SLC7A5, TPT1, TAGLN, ITGA6, CDK1, S100A6, SMC4, ENO1, ID3, NUSAP1, RPS12, OLR1, KRT19, RETREG1, RPL10A, TYMS

Column: supplementary_tables_bbae586.pdf-32-Gene
Genes (26): ZWINT, NEURL3, TGM2, CDK1, CD24, SLC7A5, SERPINE1, SMC4, CCDC80, SLC7A7, ITGA6, PDLIM1, KANK4, TUBA1B, RAD51AP1, RPS27, FSTL1, TOP2A, H4C3, HMGA1, KIF20B, TPPP3, OLR1, NCAPG, CYP1B1, KRT17
